Source: Rummagene, which extracts columns of genes from supplementary tables. Genes are given as human symbols even where the study used another organism, and not in the table's order.

Genes (1694): AACS, AANAT, AARSD1, ABCA12, ABCA4, ABCC10, ABCC2, ABCC3, ABCC6, ABCC8, ABCD3, ABCG1, ABHD10, ABHD6, ACAD9, ACADL, ACADM, ACBD5, ACE, ACKR3, ACKR5, ACOX1, ACOX2, ACP2, ACP6, ACSBG1, ACSF2, ACSS2, ACTL9, ACTN1, ADAM10, ADAM19, ADAMTS15, ADAMTS2, ADAMTS7, ADAMTS8, ADAMTSL4, ADAT1, ADCK1, ADGRV1, ADIPOQ, ADORA1, ADPGK, ADSL, ADTRP, AGPS, AGR2, AGT, AHDC1, AHNAK, AIF1L, AIG1, AIP, AIPL1, AK2, AKAP1, AKAP17A, AKAP8L, AKAP9, AKR1D1, ALDH16A1, ALDH6A1, ALG11, ALG12, ALK, ALKBH5, ALS2, AMIGO2, AMN1, AMOT, AMOTL2, AMPD1, AMPD2, ANGPTL2, ANGPTL5, ANKDD1A, ANKFY1, ANKLE1, ANKRD11, ANKRD16, ANKRD17, ANKRD45, ANKRD55, ANKRD65, ANO4, ANO7, ANO9, ANOS1, ANP32B, ANXA2, ANXA6, AP5B1, APBB3, APC2, APEX1, APH1A, APLP2, APMAP, APOA4, APOB, AQR, ARAP3, ARCN1, ARHGAP19, ARHGAP21, ARHGAP27, ARHGAP28, ARHGAP31, ARHGAP40, ARHGAP6, ARHGDIA, ARHGEF26, ARHGEF40, ARHGEF6, ARL10, ARL4D, ARL9, ARMC3, ARNT, ARPC2, ARRDC1, ARSA, ASAP3, ASB16, ASCC2, ASCC3, ASPM, ASTE1, ATF3, ATG2B, ATMIN, ATP13A1, ATP1A1, ATP1B1, ATP1B3, ATP2A1, ATP2B2, ATP4A, ATP6V1A, ATP8B1, ATRX, AUTS2, AVL9, AXIN1, B3GALT2, B3GALT4, B4GALNT1, B4GALT4, BAAT, BACE2, BAZ1B, BBOF1, BCAS1, BCL9, BCL9L, BCS1L, BEND7, BGLAP, BICRAL, BIN2, BLK, BLNK, BLTP1, BLVRB, BMAL2, BMP15, BMPR2, BRCA2, BRDT, BRPF3, BRWD3, BSDC1, BSN, BTBD1, BTBD3, BTRC, C11orf16, C14orf93, C1GALT1C1, C1QBP, C1QTNF2, C1orf116, C1orf159, C1orf216, C1orf87, C3orf52, C5AR1, C7, C7orf25, C9orf85, CA12, CA14, CABIN1, CACNA1E, CACNA1G, CACTIN, CALD1, CAMSAP3, CAMTA1, CAND1, CAPN9, CARD19, CARM1, CARNMT1, CARTPT, CASC3, CATSPERE, CAVIN4, CBR4, CCDC166, CCDC170, CCDC174, CCDC28A, CCDC3, CCDC39, CCDC40, CCDC63, CCDC68, CCDC77, CCDC80, CCDC86, CCDC88B, CCDC88C, CCDC9, CCNB1IP1, CCNB3, CCNQ, CCNT1, CCT3, CD22, CD2BP2, CD79A, CD80, CD82, CD8A, CDC37, CDC42EP2, CDC50A, CDC6, CDCA7L, CDH17, CDHR5, CDK11B, CDK20, CDK5RAP1, CDK5RAP3, CDK9, CDKL1, CDKN3, CDT1, CEBPE, CEBPZ, CELSR1, CELSR3, CENPO, CEP104, CEP164, CEP250, CEP290, CEP57, CEP83, CERS2, CFDP1, CFI, CFP, CFTR, CGN, CGNL1, CGRRF1, CHAC1, CHAF1A, CHD2, CHD7, CHDH, CHERP, CHMP1B, CHMP6, CHORDC1, CHRDL1, CHRNA1, CHRNG, CHST1, CHST14, CHST2, CHST4, CHTF18, CHTOP, CILP, CILP2, CKAP2, CLCN1, CLCN3, CLCN4, CLCN5, CLDN3, CLDN4, CLIC6, CLIP2, CLN8, CLP1, CLSTN2, CLTB, CLTC, CMKLR2, CMSS1, CNDP2, CNNM1, COG1, COL18A1, COL1A1, COL2A1, COL4A1, COL4A4, COL4A6, COL8A1, COLEC12, COMP, COPS8, COX11, CPAMD8, CPB1, CPEB3, CPT1A, CPT2, CRB1, CREBBP, CREG2, CRIP2, CROT, CRY2, CRYAB, CRYM, CSDE1, CSF1R, CSGALNACT1, CSPG4, CSPP1, CSRNP1, CSRP2, CSTF1, CTBP2, CTIF, CTPS2, CTSE, CTSH, CTSS, CTTNBP2, CTTNBP2NL, CTU2, CUBN, CUX2, CX3CR1, CXCR3, CYP17A1, CYP27A1, CYP2R1, CYP2U1, CYP4V2, CYP51A1, CYTH1, CZIB, DAAM2, DAP3, DAZAP2, DBNDD1, DBT, DBX1, DBX2, DCBLD1, DCBLD2, DCP1B, DCTN5, DDHD1, DDOST, DDR2, DDX1, DDX10, DDX18, DDX24, DDX27, DDX41, DDX52, DDX59, DECR1, DEK, DENND2B, DENND4A, DERL2, DGAT1, DGKA, DGKZ, DHX16, DHX34, DHX37, DHX38, DIS3, DIS3L, DISP1, DLGAP1, DLL1, DMAC2, DMRTB1, DMTF1, DNA2, DNAH1, DNAH17, DNAJA1, DNAJB4, DNAJB5, DNAJC25, DNM1L, DNTTIP1, DOCK10, DOCK11, DOCK8, DOP1B, DPH7, DPP8, DPYD, DPYSL3, DRD4, DST, DUSP26, DUSP3, DYRK2, DZIP1L, E2F6, EARS2, EBNA1BP2, EBP, ECI1, EDEM1, EEF1AKMT3, EEF2K, EEPD1, EFHD1, EGFL7, EGLN1, EIF2AK4, EIF2D, EIF3A, EIF3F, EIF3H, EIF3I, EIF3L, EIF3M, EIF4B, EIF4G1, EIF4G2, EIF4H, ELAC1, ELAPOR1, ELAPOR2, EMC1, EME1, EMILIN2, EML6, EMP2, EMSY, ENOSF1, ENPP1, ENPP3, ENPP7, ENTPD2, ENTREP2, EOMES, EPC1, EPHA2, EPHB1, EPN2, EPPK1, EPRS1, EPS8L3, EPYC, ERBB3, ERC1, ERCC6L, ERCC6L2, ERICH1, ERMP1, ESCO1, ESD, ESPL1, ESR2, ESRRB, EXD1, EXD3, EXOC2, EXOSC5, EYA1, EZR, F13A1, F13B, F2, F2R, FA2H, FABP7, FAF2, FAM110D, FAM111B, FAM120A, FAM131B, FAM161B, FAM169A, FAM171A2, FAM184A, FAM234B, FAN1, FANCF, FANCM, FARSA, FASTKD2, FASTKD3, FAT2, FAT4, FBL, FBN1, FBXL5, FBXL8, FBXO41, FBXO47, FBXW9, FDX2, FER1L6, FFAR1, FGA, FGF21, FHIP1A, FHIP2A, FIG4, FIGLA, FIGN, FIGNL1, FILIP1L, FKBP10, FKBP11, FKBP8, FLII, FLNB, FLT1, FMN1, FMO5, FMOD, FMR1, FN1, FNDC11, FNDC3A, FNIP2, FOLH1, FOXN4, FOXS1, FPGT, FRAS1, FREM1, FREM3, FRMD1, FRMD4A, FRMD5, FRMD7, FRMPD3, FRMPD4, FRRS1, FRS2, FRY, FSCN2, FSIP2, FUCA2, FZD4, G2E3, GAA, GABRB1, GABRP, GAL3ST2, GAL3ST3, GALK1, GALM, GALNT1, GANC, GAREM1, GARRE1, GART, GAS2L1, GBF1, GCC2, GCDH, GCNT4, GCSH, GDAP1, GDF9, GDPD1, GEN1, GFM2, GFOD2, GFRA3, GGA1, GGCT, GGCX, GGNBP2, GGPS1, GGT5, GHRHR, GHSR, GJB3, GLI3, GLMN, GLYR1, GMCL1, GNPAT, GOLGA1, GOLGA4, GOLGB1, GOLM2, GP1BA, GPR162, GPR179, GPR37, GPR37L1, GPR65, GPR83, GRB10, GRIN2C, GRK7, GRM2, GRN, GSKIP, GSR, GTF3C1, GTF3C2, GUCY2C, GUSB, HACD3, HACL2, HADHA, HADHB, HAL, HAUS2, HAUS5, HBS1L, HDAC8, HDAC9, HEATR5A, HEATR5B, HEATR9, HECTD3, HECW1, HENMT1, HEPACAM2, HEPH, HERC2, HHIP, HHIPL2, HIBCH, HID1, HIF1A, HIPK2, HIVEP1, HK1, HLCS, HLF, HMCN1, HMG20A, HMGCLL1, HMX3, HNRNPA0, HNRNPA3, HNRNPD, HNRNPLL, HOXA1, HOXC11, HOXC6, HOXD13, HPS6, HRH2, HSD17B4, HSD3B7, HSPA13, HTR2A, HTR2C, HYOU1, HYPK, IAH1, IAPP, IFI30, IFRD1, IFT46, IFT81, IGFBP3, IGSF22, IKZF1, IKZF2, IL17RE, IL21R, ILRUN, IMMP1L, INF2, INHA, INTS15, INTS2, INTS3, INTU, INVS, IQGAP2, IQSEC1, IRAK2, IRF1, IRF7, IRX4, ISG20L2, ISYNA1, ITGA2, ITGA2B, ITGA5, ITGB2, ITGB4, ITGB6, ITIH2, ITPR3, ITSN2, IVD, IYD, JADE3, JCAD, JMJD1C, JMY, KARS1, KAT6B, KAT7, KATNIP, KCNA2, KCNB1, KCNG1, KCNH8, KCNJ12, KCNJ13, KCNJ5, KCNK16, KCTD13, KCTD19, KDM2A, KDM4A, KIAA1549, KIAA1549L, KIAA1755, KIDINS220, KIF11, KIF12, KIF13B, KIF18A, KIF20B, KIF21B, KIF22, KIF25, KIF5B, KIF7, KIFBP, KL, KLHDC10, KLHDC8B, KLHL18, KLHL31, KLHL7, KMT2A, KMT2C, KNL1, KNOP1, KNTC1, KPNA6, KPNB1, KRI1, KRR1, KRT7, KRT80, KTN1, LACC1, LACTB, LAMB3, LAMC1, LAMP1, LAMP3, LANCL2, LARP6, LCA5, LCAT, LCMT1, LCOR, LCT, LDAH, LEMD2, LEMD3, LEO1, LGALS3, LGR6, LHX5, LIFR, LIN54, LMAN2, LMBR1, LMBRD1, LMF2, LMNB1, LMO2, LMOD1, LMTK1, LOXL1, LPCAT1, LRIF1, LRP2, LRP4, LRP5, LRR1, LRRC40, LRRC55, LRRC8A, LRRC8E, LRRIQ1, LRRN3, LRRTM4, LRSAM1, LSM14A, LSM6, LSP1, LSR, LUC7L2, LYAR, LYVE1, MAGI1, MAGI3, MALL, MAN1B1, MAN2A2, MAN2B1, MAN2C1, MAP10, MAP1A, MAP1B, MAP3K1, MAP3K15, MAP3K3, MAP6, MAP7D3, MAPKBP1, MAST3, MASTL, MAT2B, MATN1, MBTD1, MC3R, MCCC1, MCFD2, MCM10, MCM9, MCOLN2, MCPH1, MED14, MELK, MERTK, METTL1, METTL18, METTL21C, METTL22, METTL25, METTL4, MFAP3L, MFGE8, MFHAS1, MGA, MGAT4A, MIA3, MICAL1, MICALL1, MIEF1, MINDY2, MIS18BP1, MISP, MKX, MLH1, MLLT6, MLXIP, MMP25, MNS1, MOCS1, MOGAT2, MON1A, MON2, MOSPD2, MOV10, MPHOSPH10, MPHOSPH8, MPP3, MPP7, MPRIP, MPST, MPV17L2, MRPL16, MRPL47, MRPS18B, MRTFA, MSH2, MST1R, MTF1, MTHFSD, MTIF2, MTMR6, MTNR1A, MTSS2, MTTP, MTUS1, MUC16, MUC6, MVD, MXRA5, MYADM, MYBBP1A, MYBPC1, MYBPC3, MYF5, MYH7B, MYH9, MYO18A, MYO19, MYO1D, MYO1E, MYO3B, MYO6, MYO7B, MYOF, MYOZ2, MYRF, N4BP1, NAA15, NAA30, NAA60, NADSYN1, NAGA, NAGPA, NALCN, NANP, NANS, NARS1, NARS2, NASP, NAV1, NAV2, NAV3, NBAS, NBEAL1, NBR1, NCAN, NCAPD2, NCAPG2, NCEH1, NDC80, NDNF, NDOR1, NDUFAF1, NDUFAF3, NDUFB4, NDUFS8, NEDD1, NEGR1, NEIL3, NEK2, NELFCD, NELFE, NELL2, NENF, NEU4, NEUROD4, NEUROG2, NFATC2IP, NFRKB, NGF, NGFR, NHSL3, NIN, NINJ2, NKRF, NME6, NNT, NOA1, NOC4L, NOCT, NOL11, NOM1, NOP16, NOP2, NOP58, NOS1, NOSIP, NOX4, NOXO1, NPAS4, NPC1, NPHP3, NR1D1, NR1H3, NR4A3, NRAP, NRCAM, NRM, NSMCE2, NT5DC1, NT5E, NTAQ1, NTMT2, NTN4, NUAK1, NUDC, NUDCD3, NUDT14, NUDT19, NUDT6, NUFIP2, NUP210L, NUP42, NUP62CL, NUSAP1, NXN, OARD1, OBSL1, OCLN, OFD1, OGG1, OLFML2B, OPTN, OS9, OSBPL7, OTOA, OTOG, OTOGL, OTUB1, OTUD4, OTUD7B, P2RY1, P3H3, PABPC1L, PACC1, PADI2, PAF1, PAIP1, PALD1, PALLD, PAMR1, PAN2, PAQR4, PARP2, PARP4, PAXBP1, PCARE, PCCB, PCDH15, PCDH18, PCDHAC1, PCDHGC3, PCIF1, PCNX1, PCSK5, PCYOX1, PDC, PDCD11, PDCD6IP, PDE10A, PDE4DIP, PDE6G, PDE8A, PDIA3, PDIA4, PDIA6, PDXDC1, PDXK, PECR, PEPD, PER1, PER2, PEX13, PEX14, PFDN5, PFKM, PGAM5, PGM1, PGM2L1, PGR, PHAX, PHC1, PHF11, PHF21B, PHGDH, PHLDB1, PHYH, PICK1, PIEZO2, PIGN, PIGR, PIGS, PIK3C2A, PIK3C2B, PITX3, PLA2G4A, PLA2G7, PLAUR, PLBD1, PLBD2, PLCB1, PLCB2, PLCB4, PLCD3, PLCD4, PLCL2, PLCXD1, PLEC, PLEKHO1, PLK1, PLK4, PLS3, PLXNB1, PLXNC1, PMFBP1, PNKD, PNPLA2, PNPT1, POLD3, POLE2, POLR3H, POLRMT, POMT2, POR, POSTN, POU2AF2, POU6F2, PP2D1, PPARG, PPAT, PPIB, PPID, PPIE, PPIL4, PPL, PPME1, PPP1R37, PPP1R3A, PPP1R9A, PRADC1, PRDM2, PRDM8, PREP, PREX2, PRICKLE1, PRIM1, PRKAG2, PRKCSH, PRKD1, PRKDC, PRMT2IP, PRMT5, PRMT9, PROM2, PRR15L, PRR16, PRR35, PRRC1, PRSS8, PRX, PRXL2C, PSD, PSD2, PSD3, PSMA3, PSMC3IP, PSMD10, PSMD12, PSMD3, PSMD5, PSME3IP1, PTBP3, PTGFR, PTPMT1, PTPN11, PTPN18, PTPRF, PTPRN2, PTPRQ, PUM3, PUS7, PXMP4, PYGB, QRICH1, QSER1, RAB11FIP3, RAB22A, RAB2A, RAB33B, RAB3D, RAB3GAP2, RABEP1, RABEPK, RABGAP1, RAD54L, RAD54L2, RAI14, RALGAPA2, RALGPS2, RANBP1, RAPGEFL1, RAPH1, RASA3, RASAL2, RASGRF1, RAVER1, RAX, RBFA, RBL2, RBM12B, RBM15B, RBM19, RBM26, RBM39, RBM41, RBM42, RBSN, RCN2, RCSD1, RDM1, RELL2, REN, REPS2, RESF1, RFC5, RFTN1, RFWD3, RFX7, RGL3, RGS14, RGS17, RGS2, RIBC1, RIBC2, RIF1, RIGI, RILPL1, RIMBP2, RIOK2, RIPOR2, RMDN3, RMI1, RMP64, RNASEH2A, RNF111, RNF123, RNF14, RNF141, RNF145, RNF157, RNF17, RNF19A, RNF40, RNF41, RNFT2, RNPEP, ROR2, RP1L1, RPAP1, RPGRIP1, RPL3, RPRD2, RPUSD1, RRM1, RRM2, RRM2B, RSF1, RSRC2, RTCB, RTN4IP1, RTN4RL1, RTRAF, RUFY1, RUVBL1, SACK1E, SACK1H, SAE1, SAMD7, SAP130, SART3, SASS6, SAXO6, SBF1, SC5D, SCAF11, SCAMP2, SCAPER, SCARA3, SCG2, SCGN, SCML2, SCN3A, SCNM1, SCNN1B, SCP2, SCUBE3, SCYL2, SDF2, SDHA, SDHB, SEC16A, SEC24B, SEC62, SECISBP2, SELENOP, SEMA3F, SEMA3G, SEMA4D, SERINC3, SERINC5, SERPINB12, SERPINB2, SERPINE2, SERTM1, SETDB1, SF3A1, SFI1, SFR1, SGK3, SGPL1, SGSM3, SH2D4A, SH3BP1, SH3BP4, SH3RF1, SHCBP1, SHOC1, SHROOM2, SHROOM4, SIK2, SIK3, SIM1, SIPA1L3, SKA3, SLC10A2, SLC12A3, SLC13A2, SLC14A1, SLC16A1, SLC16A12, SLC16A5, SLC23A1, SLC24A4, SLC25A21, SLC25A4, SLC26A11, SLC29A1, SLC29A4, SLC30A3, SLC35B2, SLC35B4, SLC35D2, SLC38A7, SLC39A11, SLC39A5, SLC39A9, SLC40A1, SLC43A1, SLC4A1, SLC4A7, SLC4A9, SLC50A1, SLC5A10, SLC5A12, SLC5A6, SLC68A1, SLC6A14, SLC6A18, SLC6A6, SLC6A9, SLC7A1, SLC7A13, SLC7A14, SLC7A3, SLC7A4, SLC9A6, SLCO1A2, SLIT2, SLK, SLU7, SMAD4, SMAP2, SMARCA2, SMARCA5, SMARCAD1, SMARCAL1, SMPD4, SMYD1, SNAP29, SNAP91, SNED1, SNRPD2, SNX10, SNX3, SOAT1, SOX1, SOX10, SOX6, SOX8, SPATA17, SPATA20, SPATA24, SPATS2L, SPDEF, SPDL1, SPECC1L, SPHK1, SPHKAP, SPINK5, SPMIP5, SPNS3, SPOUT1, SPTB, SQSTM1, SRBD1, SRCAP, SRCIN1, SREBF2, SREK1, SRGAP1, SRPK3, SRRT, SRSF7, SS18, SS18L1, SSH1, SSH3, ST14, ST3GAL5, ST8SIA1, STAB2, STAC2, STAG1, STAMBPL1, STAT1, STK10, STK31, STK36, STK38L, STK40, STRBP, STRN3, STX10, STX6, STXBP5L, STYX, SUGP2, SUGT1, SUN2, SUPT5H, SURF4, SUSD1, SUV39H1, SVIL, SYAP1, SYCP2L, SYDE1, SYMPK, SYNDIG1, SYNE1, SYNGR2, SYNM, SYNPO, SYT11, TAF1B, TAF4B, TAF5, TANC2, TBC1D13, TBC1D15, TBC1D16, TBC1D30, TBCC, TBCCD1, TBP, TBX4, TCF12, TCF25, TCIRG1, TDP1, TDRD9, TDRKH, TECPR2, TECR, TENT5D, TEP1, TERT, TESMIN, TET2, TET3, TEX10, TFAP2E, TFEC, TFPT, TGFBRAP1, THAP7, THBS4, THOC3, THOC5, THSD4, TIE1, TIMP4, TIPE2, TJAP1, TKFC, TLCD3A, TLE3, TLR4, TM7SF3, TM9SF2, TMBIM1, TMBIM6, TMCC3, TMEM115, TMEM132C, TMEM132D, TMEM135, TMEM150A, TMEM168, TMEM186, TMEM205, TMEM214, TMEM260, TMEM37, TMEM38B, TMEM45A, TMEM63B, TMEM74, TMEM79, TMEM9, TMEM98, TMEM9B, TMLHE, TMOD4, TMPRSS13, TMPRSS6, TMTC2, TMX1, TNIK, TNIP3, TNNI2, TNNT3, TNPO1, TOMM70, TOP1, TOP2A, TOP2B, TOR3A, TPCN2, TPGS2, TPO, TPPP3, TRABD2A, TRADD, TRAPPC12, TRAPPC2L, TRAPPC5, TREH, TRH, TRIM25, TRIM33, TRIM56, TRIOBP, TRIT1, TRMT10A, TRMT13, TRPA1, TRPM1, TRPM2, TRPM8, TSC2, TSN, TSPAN13, TTBK1, TTC1, TTC33, TTC38, TTC39A, TTC39B, TTC4, TTC5, TTC8, TTF2, TTLL12, TTLL13, TTLL4, TUBGCP4, TUBGCP6, TUT7, TVP23A, TWF1, TXNDC15, TXNDC9, TXNL1, TYK2, U2AF1, UACA, UBA7, UBE4A, UNC13C, UNC13D, UNC79, UNK, UPF2, URB1, UROD, USH2A, USP1, USP13, USP19, USP30, USP36, USP48, USP53, UTP18, UTP23, UTP25, UTP4, VAC14, VAMP4, VAMP8, VAPA, VBP1, VCAM1, VGLL3, VIRMA, VMA12, VPS13C, VPS26C, VSTM2A, VSX1, VWA2, VWA7, WARS1, WDHD1, WDPCP, WDR1, WDR17, WDR26, WDR3, WDR6, WDR72, WFDC1, WFIKKN1, WNK4, WNT9A, WSB2, WWC1, WWC3, XAB2, XDH, XPO5, XRN2, XYLT2, YAP1, YARS1, YBEY, YIF1B, YJU2B, YKT6, YLPM1, YWHAZ, YY1AP1, ZBED1, ZBTB43, ZBTB47, ZBTB48, ZBTB8A, ZC3H15, ZC3H7B, ZCCHC2, ZDHHC14, ZDHHC17, ZDHHC23, ZEB1, ZFR, ZFYVE26, ZMIZ2, ZNF106, ZNF143, ZNF207, ZNF236, ZNF277, ZNF384, ZNF385D, ZNF469, ZNF653, ZNF704, ZNF750, ZNHIT3, ZW10, ZWILCH
Column: ncomms13107-s3.xlsx-Viper-Gene_Name
Caption: Supplementary Data 2Positively selected genes (PSGs) and genes with relaxed selective constraints (RSGs) and their affected lineage

Genes (1716): AAGAB, AARS1, AATF, ABCA1, ABCA12, ABCA4, ABCC1, ABCC10, ABCC12, ABCC2, ABCF3, ABCG4, ABHD6, ABL1, ABLIM1, ABRAXAS1, ACAA2, ACAD10, ACADM, ACE, ACE2, ACER2, ACIN1, ACKR3, ACLY, ACOT11, ACOT9, ACOX1, ACSL6, ACTN4, ACTR10, ADA2, ADAM10, ADAM17, ADAMTS1, ADAMTS14, ADAMTS19, ADAMTS5, ADAR, ADCY3, ADD2, ADGRD2, ADIPOQ, ADNP, ADORA1, ADRA1A, ADRA2A, AFMID, AGBL2, AGPAT4, AGPAT5, AGRN, AHDC1, AHI1, AHNAK, AHSA1, AICDA, AIRE, AK7, AKAP10, AKAP5, AKAP9, AKR1D1, ALAS1, ALDH1A2, ALG11, ALG3, ALPK1, ALPL, ALS2CL, AMER2, AMER3, AMIGO2, AMPD1, ANGPTL3, ANKEF1, ANKRD11, ANKRD12, ANKRD17, ANKRD35, ANKRD44, ANKS3, ANLN, ANP32B, ANP32E, ANPEP, ANTKMT, AP3D1, AP4E1, APBB1IP, APEX1, APH1A, APOB, AQR, ARAP3, ARC, ARCN1, ARFGAP1, ARFGAP3, ARFGEF3, ARHGAP17, ARHGAP19, ARHGAP21, ARHGAP29, ARHGAP39, ARHGAP6, ARHGEF17, ARHGEF39, ARHGEF6, ARID2, ARL5B, ARMC5, ASF1A, ASF1B, ASH1L, ASNS, ASPH, ASPM, ASXL1, ATAD5, ATF4, ATF6, ATP11A, ATP2A1, ATP4A, ATP5F1A, ATP6AP2, ATP6V0B, ATP6V1D, ATP7A, ATP8B1, ATR, ATRX, AUP1, AVL9, AXDND1, AXIN1, B3GAT1, B3GNT5, B4GALNT1, B4GALNT4, B4GALT2, B4GALT5, BAG6, BAIAP2L2, BBOF1, BBS9, BCL2L13, BCL7C, BCOR, BCORL1, BCR, BIN2, BIN3, BMPR1A, BOD1L1, BPHL, BRAP, BRAT1, BRD4, BRDT, BRI3BP, BROX, BRWD1, BSCL2, BTBD18, BTG4, BZW2, C11orf87, C18orf63, C1QTNF5, C1QTNF7, C1orf216, C1orf35, C3orf38, C5AR1, C7orf25, C7orf57, C8orf74, CABP4, CABYR, CALCOCO1, CALCOCO2, CALCRL, CALD1, CALR, CAMK1G, CAMSAP1, CAMTA1, CANT1, CANX, CAPN7, CARMIL1, CASC3, CASKIN2, CASP10, CASP2, CASZ1, CAT, CATSPER2, CATSPER4, CATSPERE, CBARP, CBFA2T2, CBFA2T3, CBS, CBX1, CCAR2, CCDC106, CCDC122, CCDC138, CCDC148, CCDC149, CCDC150, CCDC152, CCDC166, CCDC183, CCDC191, CCDC28B, CCDC39, CCDC40, CCDC42, CCDC63, CCDC68, CCDC77, CCDC80, CCDC88B, CCDC88C, CCDC9, CCHCR1, CCL20, CCN5, CCNB1IP1, CCNE1, CCNL1, CCR7, CD247, CD2BP2, CD40LG, CD79A, CD80, CDC37, CDC6, CDCA7L, CDH11, CDH17, CDH2, CDH26, CDK10, CDK8, CDKL3, CEBPZ, CECR2, CEL, CENPF, CENPN, CEP104, CEP112, CEP162, CEP164, CEP250, CEP290, CEP55, CEP85, CEP97, CERS2, CERS5, CFAP100, CFAP119, CFAP157, CFAP210, CFAP45, CFAP47, CFI, CFP, CFTR, CGNL1, CGRRF1, CHAF1A, CHD2, CHD4, CHERP, CHFR, CHGA, CHLSN, CHMP4C, CHMP7, CHRD, CHRDL1, CHRNA1, CHST9, CIDEC, CILP2, CIT, CIZ1, CLASRP, CLCN1, CLCN7, CLDN4, CLEC14A, CLEC16A, CLEC3A, CLEC3B, CLIP2, CLIP4, CLSTN2, CMAS, CMKLR2, CMTR1, CMYA5, CNGA2, CNOT1, CNOT12, CNPY3, CNTLN, CNTRL, COASY, COBL, COG6, COL17A1, COL19A1, COL28A1, COL4A1, COL4A6, COL6A3, COL8A1, COL8A2, COMMD3, COMP, COPB1, COPG1, COPG2, COPS4, CPAMD8, CPSF4, CRACR2B, CREB3, CREBBP, CREBL2, CRIPT, CRYBG3, CRYM, CS, CSF1R, CSF3R, CSGALNACT1, CSK, CSPG4, CSRNP1, CTC1, CTNNAL1, CTSE, CTSH, CTSS, CTTNBP2NL, CTU2, CUBN, CWF19L1, CXADR, CXCR3, CXXC1, CYB561A3, CYP26A1, CYP27B1, CYP27C1, CYP51A1, CYTH3, DAAM1, DAB2IP, DAG1, DAP3, DBT, DBX2, DCAF15, DCBLD1, DCK, DCLRE1A, DCN, DDIAS, DDR1, DDR2, DDX11, DDX28, DDX39A, DDX41, DEF6, DENND11, DEPDC7, DERA, DERL1, DFFA, DGAT2, DGCR2, DGKA, DGKE, DGKZ, DHDDS, DHPS, DHRS1, DHX34, DHX36, DHX40, DHX58, DHX9, DIP2B, DLG3, DLGAP5, DLX1, DNAAF2, DNAH17, DNAI2, DNAJC13, DNAJC7, DNAJC8, DOK3, DPEP1, DPH1, DPP7, DPP8, DPYS, DQX1, DRAM2, DRC1, DRC2, DRP2, DSP, DTD1, DTX3L, DXO, DYNC1LI1, DYNLT3, E2F1, E4F1, EBP, ECD, ECI1, ECT2, ECT2L, EDC4, EDEM1, EDIL3, EDNRA, EDNRB, EEA1, EEF1AKMT3, EEPD1, EFHC2, EHHADH, EIF3D, EIF3F, EIF3H, EIF4A3, EIF4B, EIF4G2, EIF4G3, EIF4H, EIF5B, ELAC2, ELOVL7, ELP2, EMC1, EMID1, EMILIN3, EMP1, EMSY, EMX2, ENDOV, ENPP3, EPB41L3, EPB41L5, EPC1, EPG5, EPHX2, EPPK1, EPS8L2, EPS8L3, EPYC, ERAP1, ERCC5, ERCC6, ERCC6L, ERMARD, ESF1, ESPL1, ESR2, EXD1, EXOC7, EXOSC7, EXT2, EYA1, F10, F2, F2R, F5, FABP2, FAF1, FAHD1, FAM111B, FAM135B, FAM169A, FAM171B, FAM219B, FAM234B, FAM81B, FAN1, FANCF, FANCL, FASN, FAT2, FAXC, FBF1, FBH1, FBL, FBN1, FBXL6, FBXO16, FBXO3, FBXO42, FBXO43, FBXO47, FBXO5, FBXW12, FCSK, FER1L6, FFAR2, FGD6, FGFBP1, FHIP2A, FHL5, FILIP1L, FKBP6, FKBP9, FLT4, FMO4, FMOD, FN1, FOXRED1, FREM3, FRMD4A, FRMD7, FRMPD3, FRMPD4, FRRS1, FRS2, FSHB, FSIP2, FTSJ3, FUT4, FUT8, FYCO1, FYTTD1, FZD5, FZD7, G2E3, G6PD, GAA, GABPB1, GABRB1, GABRB2, GAL3ST2, GALE, GALNS, GALNT6, GALR3, GALT, GAPDHS, GAPVD1, GAS6, GASK1A, GBA2, GBF1, GC, GCAT, GCC2, GCDH, GCNA, GCNT1, GCNT3, GCNT4, GCNT7, GDF5, GEMIN5, GEN1, GGCT, GGCX, GGT5, GHRH, GHRHR, GHSR, GIGYF2, GJA10, GJB3, GKN1, GLA, GLCCI1, GLI3, GLT8D2, GLYCTK, GMFB, GNE, GNL2, GNL3L, GOLGA3, GOLGA4, GOLGB1, GOLIM4, GOT1, GP1BA, GPBAR1, GPHN, GPI, GPKOW, GPLD1, GPNMB, GPR151, GPR35, GPR83, GPR84, GPRIN1, GRAMD1A, GRAMD1B, GRAMD1C, GRAMD2A, GRID2IP, GRIK1, GRIN3B, GRK7, GRM2, GRXCR2, GSDME, GSS, GTF2A1, GTF3C2, GTPBP4, GUCY2C, GUF1, GULP1, GYG1, HADHB, HAPSTR1, HAUS1, HAUS5, HAUS6, HCFC1, HCFC2, HDAC8, HDAC9, HDHD2, HEATR5A, HECTD3, HECW1, HENMT1, HEPACAM2, HERC3, HES1, HES5, HGS, HHATL, HINT1, HLF, HMCN1, HMGB1, HMGCS2, HNRNPD, HNRNPR, HORMAD1, HOXA3, HPN, HSD17B4, HSD17B7, HSF2BP, HSPH1, HTR1D, HTRA4, HUWE1, HVCN1, HYAL3, HYOU1, IFNGR2, IFRD1, IFT140, IFT54, IFT56, IGF1, IGF2BP1, IGFBP2, IGSF10, IGSF21, IGSF22, IGSF8, IGSF9, IK, IKBKB, IKZF3, IL17C, IL17REL, IL18R1, IL1R2, IL1RAP, IL22RA1, IL2RB, IL6ST, ILK, IMPG1, INF2, INHA, INPP1, INPP5J, INTS12, INTS13, INTS15, INTS2, INTS4, INTU, IPO8, IQGAP1, IQGAP2, IRF7, IRX2, ISCA1, ITFG2, ITGA2, ITGA5, ITGA6, ITGB2, ITGB4, ITGB7, ITIH2, ITIH6, ITK, ITSN2, IWS1, JADE2, JCAD, JMJD1C, KANSL2, KAT5, KAT6B, KAT7, KATNAL2, KATNBL1, KATNIP, KBTBD12, KBTBD3, KCNA2, KCNIP3, KCNJ5, KCNMB4, KCNQ4, KCTD18, KDELR1, KDELR3, KDM2A, KDM3B, KDM4A, KDM5B, KDR, KDSR, KEL, KIAA1755, KIF13B, KIF20A, KIF20B, KIF21B, KIF22, KIF26B, KIF2C, KIF9, KIN, KL, KLHDC4, KLHL28, KLHL6, KMT2A, KMT2C, KPNA3, KY, LAMA3, LAMB1, LAMB3, LARP1, LARS1, LAYN, LCAT, LCLAT1, LCMT2, LCT, LDAH, LDHD, LDLR, LEKR1, LENG1, LENG8, LGR5, LGR6, LHFPL6, LIAS, LIFR, LIG4, LIMCH1, LIMD1, LIMD2, LIPG, LIPM, LMAN1, LMF2, LMO7, LMOD2, LOX, LOXHD1, LPIN3, LPL, LRIG2, LRPAP1, LRPPRC, LRR1, LRRC43, LRRC45, LRRC46, LRRC59, LRRC73, LRRC9, LRRFIP1, LRRK2, LRRN2, LRRN3, LSM14A, LSP1, LSS, LTA4H, LTO1, LYPD6B, LYPLA1, LYST, LZIC, MACROH2A2, MAD1L1, MAF, MAGI3, MAL, MAML1, MAN1A1, MAN1B1, MAN2B1, MAP1A, MAP2K2, MAP3K1, MAP3K15, MAP3K4, MAP7D2, MAP7D3, MAP9, MAPK8IP2, MARF1, MARVELD2, MAST2, MATN2, MBNL1, MBTPS2, MC2R, MCF2L, MCM4, MCTP1, MECR, MED14, MEIS1, MELK, MEOX1, MEOX2, MERTK, MEST, METAP2, METTL13, METTL16, METTL17, METTL23, METTL6, MFAP1, MFAP3L, MFGE8, MFSD6L, MFSD8, MGA, MGRN1, MICAL1, MICU3, MIEN1, MIGA1, MINAR2, MINDY4, MIOS, MIS18BP1, MKLN1, MLH1, MLNR, MME, MMS19, MNAT1, MNS1, MOB1B, MON1A, MON2, MORC3, MOV10L1, MPHOSPH6, MPP1, MRC2, MRI1, MRM3, MRPL38, MRPL47, MRPL51, MRPS15, MRPS27, MSH6, MST1R, MTCL2, MUC16, MVP, MXRA5, MYADML2, MYG1, MYH10, MYH15, MYH7B, MYH9, MYL9, MYLIP, MYO18A, MYO1E, MYO5A, MYO9A, MYOCD, MYOM1, MYOZ3, MYRF, MYT1, NAA15, NAALADL1, NACA, NACC1, NAPG, NASP, NBAS, NBEAL1, NBR1, NCAN, NCAPD2, NCAPG, NCAPG2, NCOA6, NCOR2, NCSTN, NDC80, NDUFB4, NDUFS8, NEBL, NEIL3, NEK4, NEMP1, NET1, NEXN, NFAT5, NFATC2IP, NFATC4, NFKB2, NFRKB, NGDN, NIBAN1, NIFK, NIN, NISCH, NKIRAS2, NKTR, NME3, NMNAT2, NMT1, NNT, NOA1, NOC4L, NOLC1, NOM1, NOP14, NOP16, NOP2, NOS2, NOTCH3, NOTO, NPC1, NPC2, NPDC1, NPHP3, NPM2, NPTN, NR1D2, NRBP2, NRG2, NSD1, NSUN5, NT5E, NTRK1, NUCB2, NUDT14, NUDT15, NUDT7, NUF2, NUP210L, NUP50, NWD2, NXN, NXPE3, OAF, OBSL1, OFD1, OGFOD1, OIT3, OLA1, OLFM4, OPN3, OR6Y1, OTOA, OTOG, OTOGL, OTOP1, P2RX4, P2RX7, P2RY13, P3H3, P3H4, P4HA3, PABPC1L, PACS1, PADI2, PAF1, PAFAH1B1, PAFAH2, PAICS, PAIP1, PAK1IP1, PALD1, PALLD, PANK3, PAOX, PAPLN, PARD3, PARD6A, PARG, PARM1, PARN, PARP1, PARP12, PARP2, PATL2, PAX1, PAXIP1, PCDH15, PCDHAC1, PCGF2, PCGF6, PCIF1, PCM1, PCNX3, PCYT1B, PDE1C, PDE2A, PDE3B, PDE6D, PDE8B, PDHB, PDIA2, PDLIM7, PDPR, PDZK1, PECR, PER2, PES1, PEX13, PEX14, PEX5L, PFDN4, PFN4, PGAP2, PGAP3, PGM1, PHAF1, PHC1, PHC3, PHETA1, PHEX, PHF12, PHKG2, PHLDB1, PHYHD1, PIEZO2, PIGG, PIK3CB, PIK3R4, PIKFYVE, PIM1, PIP4K2A, PIP4P2, PITPNM1, PITPNM2, PIWIL2, PKMYT1, PKP3, PLA2G12A, PLA2G1B, PLA2G4A, PLA2G7, PLAA, PLAGL2, PLBD1, PLCD4, PLCH2, PLK1, PLK3, PLPP2, PLS3, PLTP, PLXNA1, PMFBP1, PMPCA, PMS1, PNLDC1, PNPLA8, PNPT1, PNRC1, POC1A, POC5, POLA1, POLD1, POLE2, POLH, POLL, POLQ, POLR3F, POR, POSTN, PPARA, PPDPF, PPEF2, PPFIBP2, PPIC, PPL, PPM1D, PPM1G, PPM1J, PPP1R13L, PPP1R17, PPP1R21, PPP1R7, PPP6C, PRDM13, PRDM2, PRDX6, PREB, PRELID2, PRG4, PRICKLE1, PRIM1, PRKAR2A, PRKCE, PRKCSH, PRKDC, PRR14, PRR15L, PRRC1, PRRG1, PRRG4, PRSS8, PRX, PSD, PSMB4, PSMB7, PSMD7, PSME4, PSPC1, PTGER1, PTGES3, PTGFR, PTGR3, PTK7, PTPN11, PTPN5, PUM3, PUS7, PXMP4, PXN, PYGM, QNG1, QTRT1, QTRT2, RAB22A, RAB31, RAB32, RAB3D, RAB3IL1, RAB44, RAB8A, RABGAP1, RABL6, RAD21L1, RAD50, RAD9A, RAG2, RAI14, RALGDS, RALGPS2, RAMP1, RANBP9, RANGAP1, RAPH1, RARA, RARG, RASAL1, RASAL2, RASSF5, RASSF7, RASSF8, RAVER2, RB1, RBBP6, RBBP8, RBM14, RBM17, RBM41, RBP3, RCAN1, RCBTB1, RCN1, RCOR3, RCVRN, RDH10, RDM1, REEP1, RELN, REM2, REN, REPS1, REPS2, RESF1, REV1, RFC1, RFX7, RGS9, RGS9BP, RHCG, RHOT1, RIF1, RIGI, RIMS3, RIPK2, RLN3, RMC1, RNASEL, RNF10, RNF111, RNF122, RNF150, RNF207, RNF216, RNF43, RNFT2, RNLS, RNPC3, ROCK1, RP1L1, RPH3A, RPL13A, RPL29, RPP30, RPRD1A, RPRD2, RPS6KA4, RPS6KL1, RPS7, RPUSD1, RSPH14, RSPO4, RTCA, RTN4, RUBCN, RUFY1, RUSC1, SACK1E, SACK1F, SACK1G, SACM1L, SAE1, SALL2, SAMD1, SAMD7, SAMTOR, SAR1A, SART3, SATB1, SBK1, SBSPON, SCAF11, SCAMP2, SCAPER, SCARA3, SCN8A, SCNN1B, SCP2, SCUBE3, SEC16A, SEC22C, SEC23B, SECISBP2, SELENOP, SEMA3C, SEMA3F, SENP1, SENP6, SERGEF, SERINC2, SERINC3, SERPINB1, SETD1A, SETD2, SETD9, SETDB2, SETX, SF3A3, SF3B2, SFTPD, SGPP1, SGSM2, SGTA, SH3BGRL3, SH3BP4, SH3BP5, SHARPIN, SHCBP1, SIGIRR, SIPA1, SIPA1L3, SLA2, SLC12A2, SLC12A3, SLC12A4, SLC13A1, SLC16A10, SLC16A12, SLC16A13, SLC16A3, SLC18A1, SLC18A2, SLC19A1, SLC22A5, SLC22A6, SLC23A3, SLC25A18, SLC25A33, SLC26A2, SLC27A1, SLC29A1, SLC2A12, SLC2A4RG, SLC30A3, SLC30A5, SLC35B1, SLC35B4, SLC35E2B, SLC35F6, SLC35H1, SLC38A1, SLC38A10, SLC39A14, SLC3A2, SLC43A3, SLC44A1, SLC4A1, SLC4A5, SLC51A, SLC5A10, SLC5A6, SLC5A7, SLC6A14, SLC6A18, SLC6A5, SLC75A1, SLC7A13, SLC7A8, SLCO5A1, SLIT2, SLITRK3, SLTM, SLX9, SMAP1, SMARCC1, SMARCC2, SMC2, SMOX, SMPDL3B, SMYD5, SNAI1, SNAP91, SNAPC4, SNTB2, SNX1, SOCS3, SOD2, SORCS2, SP4, SPDL1, SPEF2, SPG11, SPHKAP, SPINT1, SPMIP5, SPNS3, SPTB, SQLE, SRA1, SRD5A3, SRGAP1, SRMS, SSH2, SSNA1, SSTR2, ST14, ST3GAL1, ST3GAL4, ST3GAL5, ST8SIA1, STAP2, STARD3NL, STAU1, STC1, STIP1, STK10, STK17A, STK31, STK36, STK40, STPG1, STPG2, STX4, STX5, STXBP3, STXBP4, SUGP1, SUGP2, SULT1C2, SUN2, SVEP1, SVIL, SYAP1, SYCP2L, SYDE1, SYDE2, SYK, SYNCRIP, SYNGAP1, SYNGR2, SYNJ2BP, SYNPO2L, SYTL5, TAAR2, TAB1, TACSTD2, TADA2B, TAF13, TAF1A, TAF3, TAF5, TAF6L, TANC2, TANGO6, TANK, TATDN1, TATDN2, TBC1D2B, TBC1D31, TBCB, TCF12, TCF20, TCF25, TCIRG1, TDRD12, TDRD3, TDRD5, TDRD9, TEC, TECPR1, TECR, TECRL, TEKT2, TEKT3, TEKTL1, TELO2, TEN1, TEPSIN, TERF2, TERT, TESC, TET2, TET3, TFCP2L1, TFEC, TGDS, TGS1, THAP4, THEMIS, THOC3, THOC6, THSD4, THSD7B, TICAM2, TIE1, TIGAR, TIMELESS, TIMM21, TIMP4, TIPIN, TJP1, TLCD5, TLE3, TM4SF4, TM7SF2, TMED5, TMED6, TMEM106C, TMEM120B, TMEM125, TMEM132D, TMEM145, TMEM150C, TMEM151B, TMEM168, TMEM18, TMEM181, TMEM186, TMEM217, TMEM41B, TMEM45A, TMEM54, TMEM62, TMEM82, TMOD4, TNFAIP2, TNFRSF11B, TNKS, TNPO3, TONSL, TOP1, TOP2A, TP53BP1, TPCN1, TPM4, TPP1, TPP2, TPR, TPRN, TPX2, TRABD2A, TRADD, TRAF5, TRAF7, TRAK1, TRAPPC13, TRIM24, TRIM25, TRIM37, TRIM47, TRIM65, TRIM71, TRIOBP, TRIP11, TRIP4, TRIR, TRIT1, TRMT13, TRMT61B, TRPA1, TRPC1, TRPC4AP, TRPM5, TRPM8, TSLIG3A, TSPAN18, TSPAN31, TSPO, TST, TTC29, TTC39B, TTF2, TUB, TUBGCP2, TUBGCP4, TUBGCP6, TWSG1, TXNDC11, TXNDC9, TYK2, UACA, UAP1, UBA2, UBAP2, UBASH3B, UBE2G1, UBE2M, UBE2Z, UBL3, UBN2, UBP1, UBR1, UBXN6, UGDH, UGP2, UHRF1, UNC13C, UNC13D, UNC5B, USB1, USE1, USH2A, USP11, USP31, USP36, USP42, USP47, USP48, USP54, USPL1, UTP18, UTP20, UTP4, VIM, VIP, VIPR1, VIPR2, VIT, VMP1, VPS13C, VPS35, VPS37A, VPS52, VRTN, VSIG1, VSIG2, VSTM2A, VTA1, VTN, VWA2, VWA3A, VWCE, WASF2, WASHC4, WDHD1, WDR17, WDR4, WDR41, WDR62, WDR72, WDR74, WDR81, WFIKKN2, WFS1, WNK4, WSB1, WSB2, WWC2, XAB2, XDH, XK, XPC, XPNPEP2, XRCC6, XRN1, XRRA1, YEATS2, YLPM1, YRDC, ZBED1, ZBTB39, ZBTB41, ZBTB47, ZBTB48, ZBTB8A, ZC2HC1C, ZC3H12B, ZC3H18, ZC3HC1, ZCCHC8, ZDHHC13, ZDHHC24, ZEB1, ZEB2, ZFR, ZHX2, ZMAT2, ZMAT4, ZMIZ1, ZMIZ2, ZMYND10, ZNF106, ZNF207, ZNF277, ZNF292, ZNF407, ZNF469, ZNF512B, ZNF518B, ZNF521, ZNF598, ZNF628, ZNF638, ZNF653, ZNF706, ZNF774, ZPR1, ZW10
Column: ncomms13107-s3.xlsx-Cobra-Gene_Name
Caption: Supplementary Data 2Positively selected genes (PSGs) and genes with relaxed selective constraints (RSGs) and their affected lineage

Paper: PMC5059746 (part 3 of 4)
